Paper: PMC7117260
Source: Rummagene, which extracts columns of genes from supplementary tables. Genes are given as human symbols even where the study used another organism, and not in the table's order.

Column: mmc2.docx-0-Fragment
Genes (9): F2, F5, ATP5PF, PSMD1, F3, F11, F7, F9, F8
